Source: Rummagene, which extracts columns of genes from supplementary tables. Genes are given as human symbols even where the study used another organism, and not in the table's order.

Genes (10): AARS1, ATP7B, BEST1, ECM1, F9, KRT9, PKHD1L1, TLR5, XRN2, YARS1
Column: ao4c01308_si_001.pdf-9-TACHD

Genes (9): CCDC180, GATD1, MARS1, MRE11, PLAU, PRKAG2, SIMC1, TLR5, YARS1
Column: ao4c01308_si_001.pdf-9-TAL

Genes (9): CLCN1, EDNRB, FIG4, GLRA1, HARS1, NOP14, PNPLA2, SOST, TNNI3K
Column: ao4c01308_si_001.pdf-9-TAN1

Genes (9): CARD8, CLP1, CRB2, CX3CR1, EDN3, GNS, MORC2, PCNP, SLC6A19
Column: ao4c01308_si_001.pdf-9-TBP

Genes (9): CLPB, ISG20, MORC2, NLRP1, PEX7, SP110, TRIM2, TRPT1, XK
Column: ao4c01308_si_001.pdf-9-TCP228

Genes (10): CLPP, FOXD3, HEXA, JCAD, PHKA2, PKD1L1, TSEN2, UCHL1, VPS13C, ZFAT
Column: ao4c01308_si_001.pdf-9-TDH3

Genes (10): CLPX, DOCK11, GATA4, KRT10, NOD2, PKD1L2, PKD2L1, PRKAR1A, TSEN54, UMOD
Column: ao4c01308_si_001.pdf-9-TG

Genes (10): CADM3, EPM2A, GP1BA, KRT16, PKD1L3, PKD2L2, STXBP2, UTP20, YARS1, ZFAT
Column: ao4c01308_si_001.pdf-9-TGD

Genes (22): ACP5, ADAM8, AKT1, BMP6, CAMK4, CD81, CSF2, CTSL, FGF23, IL17A, IL34, IL6, IL6R, IL6ST, ITGB2, MITF, PTGER4, RAB13, SLC9B2, SOST, THNSL2, ZNF675
Column: ao4c01308_si_001.pdf-10-TNFSF11

Genes (24): BGLAP, CASP3, CASR, CCL4, CSF1R, DNM2, IFNB1, IL23A, INPP5D, IRF8, LGR4, LILRB1, MAPK14, PRXL2A, PTH1R, PTHLH, PTPN12, PTPN6, PTS, TAB2, TCIRG1, TCTA, TRAF2, ZNF687
Column: ao4c01308_si_001.pdf-10-TNFRSF_11A

Genes (26): ALPP, BCAR1, BMP3, CCR1, CD44, CDKN3, CTSB, CXCL8, DSPP, FASLG, FBN1, GDF15, GPR55, IL1R1, JUN, LRRK1, MAP2K6, MAPK1, NFATC1, PPARG, PTK2B, SMN2, SNX10, SPARC, TMEM64, TRIP6
Column: ao4c01308_si_001.pdf-10-OSCAR

Genes (27): ACP1, ATP6AP1, ATP6V1E1, CNR2, CREB1, DCSTAMP, FSHR, GSN, IBSP, IL1A, IL7, ITGB1, ITGB3, LRRC17, MAP3K7, MAPK8, MYO10, NOTCH2, PTH, RAB7A, SBNO2, SERPINA3, SH3BP2, TNFRSF1A, TRAF6, VCL, VEGFA
Column: ao4c01308_si_001.pdf-10-OSTF1

Genes (26): ADAM12, CA2, CALCR, CCR6, CD36, EGFR, ESR1, FAS, FGFR3, IL1B, IL3, MMP14, MMP2, NFKB1, P2RX7, PIK3CG, PIK3R1, PPP3CA, PTPRE, RUNX2, SIGLEC15, SPP1, STAT1, VCP, WDFY3, ZBTB7A
Column: ao4c01308_si_001.pdf-10-TNFRSF11_B

Genes (28): ANXA2, CALCA, CBL, CCL5, CST3, CTNNB1, CYCS, FDPS, FOSL2, FSTL3, HIF1A, LILRB3, LRP5, MAFB, MMP13, MMP9, NF1, PTGS2, PTK2, PXN, RAC1, SLC4A2, SMN1, SQSTM1, THBS1, TNF, TNFSF10, VAV3
Column: ao4c01308_si_001.pdf-10-OCSTAMP

Genes (27): ANXA2R, BCL2L11, COL1A1, CSK, CTTN, CXCL12, DNAH8, DOCK6, FOS, GAB2, GATA2, IAPP, IFNG, IGSF23, IL4, IMPDH1, ITGAV, MAPK9, OSTM1, PTPRO, SOCS3, SYK, TNFSF14, TREM2, TRPV1, TYROBP, VDR
Column: ao4c01308_si_001.pdf-10-CSF1

Genes (28): BMP2, CCL2, CCL3, CD14, CD9, CHUK, CLCN7, CLEC2D, DKK1, FGF2, FN1, ICAM1, IGF1, IL11, LIF, LPXN, MAPK10, MAPK3, NOS2, PTGER2, RGS10, SPI1, SRC, TGFB1, TLR4, TNFAIP6, VIM, WAS
Column: ao4c01308_si_001.pdf-10-CTSK

Genes (26): CAPN1, CBLB, CCL21, CCL22, CCR3, CD47, CEBPB, CR1, DLL1, EPHB4, FGFR1, HDAC6, IGF2, LGALS3, LTA, MET, NFKBIA, NMBR, NOG, NTN1, TAFA5, TARM1, TFEC, TGIF1, USP6, VCAM1
Column: ao4c01308_si_001.pdf-11-P2RX5-TA_X1BP3

Genes (23): BIRC2, CA12, CD300LF, COX5A, CTSD, CX3CL1, ENTPD1, EPAS1, HMGB1, ITGAM, JUNB, KDR, KITLG, LMNA, LTF, POU4F1, PRKCA, SLC8A1, SP7, TEC, TNFSF13, TUG1, VTN
Column: ao4c01308_si_001.pdf-11-CD68

Genes (24): ALOX5, ATP2B1, ATP6V0C, ATP6V1A, ATRAID, BSG, CASP8, CAT, CCL20, CSF3, DES, DNM1, FARP2, FHL2, GDF2, H3-3B, KIT, PTEN, PTGER1, RYR2, SPHK1, TGFB2, TRPV5, WNT10B
Column: ao4c01308_si_001.pdf-11-RNU6-1

Genes (25): ANKH, ATP6V1C1, BCL2, CCL23, CCL7, CCN2, CNOT3, CX3CR1, EEIG1, F13A1, FLT1, GPR137, GPR183, H3-3A, HES1, HRAS, ID1, IFNA1, IGFBP3, MMP3, MMP7, MUC1, NINJ1, SFRP1, SLC15A3
Column: ao4c01308_si_001.pdf-11-MIR133A1

Genes (27): ANGPTL4, CCL25, CCR2, CCR5, CDC42, CXCL10, DEF8, FCGR3A, IKBKG, IL2RA, JDP2, MEPE, MMP1, NDEL1, NMB, PDCD1, PLEKHO1, PPARA, RAF1, RHOD, SOD1, STAT3, TRAFD1, TRAPPC10, TXNIP, VASP, WNT5A
Column: ao4c01308_si_001.pdf-11-IL32

Genes (26): ACTR2, ATP2A2, BAX, BMP7, CASP7, CD4, CDKN2A, DNM3, FOSL1, FPR2, HGF, IKBKB, IL33, NFATC2, OGN, POU4F2, PTGER3, PTPRU, SEMA3A, STAT6, THRA, TM4SF19, TP53, TRAF3, TSLIG3A, VEGFC
Column: ao4c01308_si_001.pdf-11-ZFAND5

Genes (19): CCR7, CD38, CLDN18, GATA1, IL10, INS, ITGAX, ITPR1, LBR, LCN2, LTBR, NEDD9, NOTCH1, PFN1, PRPF31, RPS27A, S1PR1, SIRPA, TOLLIP
Column: ao4c01308_si_001.pdf-11-TFE3

Genes (26): ACTC1, AIMP2, BCL6, CASP9, CCL27, CCR4, CXCR4, FBXW7, GRB2, IL18, ITGAL, ITGB8, LGMN, LILRB4, OSM, PDGFRB, PRKG1, RPTOR, S100B, STIL, TF, TLR2, TLR3, TNFRSF1B, TNFSF15, TRAF5
Column: ao4c01308_si_001.pdf-11-PTPRC

Genes (22): ARR3, CA14, CALCRL, CD200R1, CD226, CD40LG, CTNS, CXCR3, FLT3, GIP, IL17RA, MAP3K14, MMP8, NFKB2, NLRP3, PRDX1, S100A9, SCIN, TLR9, TSPAN7, ZNF160, ZNF761
Column: ao4c01308_si_001.pdf-12-RGN

Genes (23): ANXA8, B2M, DAPK3, EGF, GAPDH, GPR68, IL1R2, IL20, LENG8, LILRB2, MDM2, MTOR, MYD88, NOX4, NR1H2, PHKA2, PRL, PSEN2, RAMP2, RIN3, SATB2, SOCS1, ZNF525
Column: ao4c01308_si_001.pdf-12-TLN1

Genes (25): ASIC3, CASP6, CIB1, CYP19A1, F10, FGA, FOXO3, FST, IL5, LENG1, LRP1, METTL14, NOS1, NR1I3, PIK3CD, PRKN, PTGDR, PTPN11, PYCARD, RAP1A, RHOU, RIPK2, RUNX1, SLC7A5, TNFAIP3
Column: ao4c01308_si_001.pdf-12-TGFA

Genes (27): ADIPOQ, BCL2L1, CD34, CISH, CNR1, CRP, CSN1S1, EPHA2, ETS2, F2, GRK3, HDAC7, IL37, KLF2, MST1, MST1R, NAMPT, PGF, PLAU, RAMP3, SLC2A1, SMAD2, TLN2, TNFRSF17, TNFSF13B, VAV1, ZNF347
Column: ao4c01308_si_001.pdf-12-INHBA

Genes (26): AHR, AHSG, ATF4, BLVRB, CASP1, CD163, CST6, CTSC, DAPK2, FCGR2B, FGFR2, FLT4, GJA1, GLB1, HSP90AA1, IL13, MSN, NFE2L2, OPTN, PAK1, PTPN3, SEPTIN9, STUB1, SYNM, ZEB1, ZNF665
Column: ao4c01308_si_001.pdf-12-JAK2

Genes (26): APC, BDNF, BTK, CA4, CCN3, CLEC5A, CLIC5, CXCL1, DPEP1, FGF6, ID2, JUND, MAP2K7, MAPKAP1, MBTPS1, NOD2, NOTCH3, PECAM1, PLA2G6, PLAUR, SHH, STK17A, TET2, THPO, TMOD4, ZNF845
Column: ao4c01308_si_001.pdf-12-MARK3

Genes (21): ANPEP, CA9, CD274, CXCL9, DPRX, EIF2AK3, EPO, FASN, FGF11, IL22, IRAG1, LYN, NDUFA3, PAG1, PRDX6, PSTPIP1, SEMA4D, SETD2, SPN, TNFSF12, XBP1
Column: ao4c01308_si_001.pdf-12-ANXA5

Genes (24): ADCY10, AKT2, AREG, BMP5, CD200, CDCA4, CR2, G6PD, GC, GSDMD, IRF2BP2, MPO, PTPA, PTPRS, RAB3D, RGS12, RHOA, RLN1, SCG5, SLC37A3, TMC4, TRAF1, TSHR, ZNF765
Column: ao4c01308_si_001.pdf-12-LEP

Genes (28): ADGRF1, APP, BID, CAMK2G, CCL14, CLCF1, CSF2RA, EPX, FUS, GRM8, IKBKE, IKZF1, ITGA4, KRAS, LAIR1, LAMTOR5, LRP6, PLS3, PML, PSMD14, S100A7, SMAD3, TCF7, TMSB4X, TNS3, TSPAN4, TUBB6, TXN
Column: ao4c01308_si_001.pdf-13-S100A12

Genes (27): ANG, CAMLG, CCR9, CD37, CFTR, CST5, DUSP6, ELANE, ERVW-1, GRIN1, KDM5C, MXRA8, MYH2, NOX1, NTN3, ORAI1, PPP1R18, PRKCB, PRLR, S100A1, SLC9A6, TCF7L2, TNKS, TRPC1, TUBA1B, UBE3C, ZNF467
Column: ao4c01308_si_001.pdf-13-LECT2

Genes (30): ABCC5, ACSS2, ADIPOR2, ADRM1, AR, CCL17, CD276, CD63, CD83, CGB3, CKMT1A, COL1A2, CTBP1, CXCR2, GIT2, KMT2A, MGP, NOCT, PDE4A, PLG, PRDM1, RBPJ, RMC1, SDHB, SLPI, TG, TNKS2, UBC, UBFD1, WIPF1
Column: ao4c01308_si_001.pdf-13-CCL15

Genes (30): ADIPOR1, ARF6, CCL8, CD1A, DLG4, DPP4, DYNLL1, EP300, FERMT3, GPC4, HDAC5, HMOX1, ICOSLG, ID3, IDO1, IL12B, KHDRBS3, MFGE8, PARP1, PSMC4, RAB9B, RAPGEF3, RELA, RNF146, SPIC, STAT2, TJP2, TSPAN17, UGCG, YY1
Column: ao4c01308_si_001.pdf-13-MIR212

Genes (29): ACKR2, ACVR1, ATP2B4, BTG2, CCL24, CPT1A, CST2, CXCR1, DCTN1, DNMT3B, DOCK2, FOXM1, GABPA, H2AC18, HDAC1, HMGA2, IL27, IL4R, ITGA1, KAT2B, MAP2K3, PPP3CB, RAB1B, RAPGEF4, RSPO2, SIL1, SOD2, STMP1, TWIST1
Column: ao4c01308_si_001.pdf-13-PTENP1

Genes (25): ATF7, BNIP3, CALR, CCL19, CD151, CXCR5, DDR1, ENPP2, FAAH, FFAR1, HAMP, HDAC3, HRH2, LAMP1, MAP2K1, MAP4K4, MLLT3, NKX2-1, PDE1A, PDPK1, PRDX2, PTPN1, SMS, SPON1, TRPV2
Column: ao4c01308_si_001.pdf-13-MSC-AS1

Genes (25): ADAM17, CCL13, CD33, CD53, CD82, CXCL13, DIAPH3, GRN, HDAC2, IL18R1, IL1RN, IL21R, KDM1A, KRT7, LCP2, MAPK11, MPP1, PAX6, PDLIM5, PRKCZ, PTGDR2, RYR1, SLC40A1, SYT7, TAF12
Column: ao4c01308_si_001.pdf-13-DISC1FP_1

Genes (27): ACP2, ACTA2, BECN1, CFD, CLEC4D, CYP4F3, DYNLT1, E2F1, EBF2, EDN1, ESR2, FUBP1, GATA3, GLO1, IL15, ITLN1, LY96, NCOR2, OXTR, PDPN, PIN1, PIP, RACK1, RETN, ROM1, TBC1D25, TLR5
Column: ao4c01308_si_001.pdf-13-SLC12A2-_DT

Genes (19): AGFG1, CA10, CD40, CLPB, CXCL2, FAM20C, GH1, HMGCR, HNRNPA1, KLF10, LNPEP, MAPK13, MDK, NPLOC4, RNF114, SIRT1, SLC26A2, TRPV4, ZCCHC2
Column: ao4c01308_si_001.pdf-14-MYOM2

Genes (18): ALPL, ARAF, BMP4, BRAF, CPXM1, CRKL, DDX41, GFI1, GNPTAB, NUMA1, NUP205, PDGFRA, PHEX, TARDBP, THBD, TRADD, TYRO3, XIAP
Column: ao4c01308_si_001.pdf-14-ARL4C

Genes (21): ALDOC, BIRC3, BMPR1A, CACNG6, CALB2, CCN1, CD300C, CHMP2B, DRD2, FOXP1, IL17D, JAG1, LRP4, NRP1, PPARD, PTX3, SDC1, SRP54, TERF1, YTHDF1, ZNFX1
Column: ao4c01308_si_001.pdf-14-CCL18

Genes (21): CARTPT, CCND1, DCN, DMP1, G6PC3, GBA1, HOXC8, IFNL1, IL1RAPL2, KBTBD11, MAP3K3, PDLIM1, PFAS, RLN2, SLC25A4, SLC39A14, TGFBR1, TOB2, TXLNG, UFD1, VSTM1
Column: ao4c01308_si_001.pdf-14-CCL3L1

Genes (19): BABAM1, CHI3L1, CSTB, CYP24A1, ELK1, GGT1, GNAS, GUSB, IL2, MAP2K2, MATR3, MIMS1, MYADM, PIAS3, SFRP2, SRP19, STN1, TGFB3, TIMP1
Column: ao4c01308_si_001.pdf-14-MIR197

Genes (18): ALB, AXIN1, BIRC5, CD109, CTC1, IGFBP1, IL7R, ITGA5, NEK2, NOS3, PIK3R2, PIK3R3, PLCG2, PLXNA1, RAC2, SRCIN1, TBC1D2B, UBQLN2
Column: ao4c01308_si_001.pdf-14-FSHB

Genes (18): ANO1, C9orf72, CDKN1A, CUL3, DYRK1A, ESRRA, FYN, GNRH1, HSF2, IGF1R, LIMD1, MAP3K2, MAP3K5, NRAS, PIK3R4, SLC3A2, TRAIP, TREM1
Column: ao4c01308_si_001.pdf-14-IL23R

Genes (19): ACTR3, ADM, CARD11, CTSH, CYP27B1, EZH2, FCER1G, FKBP5, HPSE, ITGA2, MAPK12, NBR1, OXT, PIK3R5, PTGIR, RELCH, SOX9, TBK1, TNFSF18
Column: ao4c01308_si_001.pdf-14-ATP6V0D1

Genes (22): ACVR2A, APOD, ATP6V0B, DEF6, DRD4, HBEGF, HEY1, HTR2A, MIF, MRC2, MYB, PILRA, PLOD1, RAB34, S100A2, S100A4, SERPINE1, SHC1, SMAD4, TIMP2, TNPO1, YAP1
Column: ao4c01308_si_001.pdf-15-NFATC3

Genes (22): ADM2, ADORA1, AGK, ANXA3, ASIC2, CDH2, COL2A1, CXCL5, DRD5, IL21, NPR3, PGR, PLAC8, PLCG1, PORCN, RAG2, RBM26, S100A8, SIRT6, SLC23A2, SLC6A4, STIP1
Column: ao4c01308_si_001.pdf-15-NFATC4

Genes (24): ALDOB, CFC1, CTSS, CXCL11, DCST1, DEFB1, ENO2, FOSB, GPHA2, HSPA4, IREB2, IRS2, LCK, NGF, NR1H3, PIEZO1, PLD1, SEMA3B, SENP3, SGK1, SMAD1, THBS2, TPX2, UBE2N
Column: ao4c01308_si_001.pdf-15-MAP3K4

Genes (26): ATP6V1F, ATP6V1G1, CDC73, CDH1, COMP, CUBN, DNMT3A, EGR1, GREM1, HTR3A, IL9, INHA, MMP12, NUMBL, PDLIM3, PLEK, POSTN, PPP2CA, RBP4, STK4, TAB3, TAL2, TEK, TTF2, TTR, VIP
Column: ao4c01308_si_001.pdf-15-NFKBIB

Genes (24): ALDOA, AMBN, ASXL2, BMPR1B, BRD2, CDCP1, CHEK1, CHIT1, CKB, EFNA2, EHMT2, EPHA1, GUCY1B1, KDM8, MYBPC3, PAX7, PTGDS, SLC25A5, SLC29A3, SMAD5, TPT1, TRPV6, WNT16, ZNF79
Column: ao4c01308_si_001.pdf-15-NFAT5

Genes (23): ADAMTS1, AGER, ATP2A3, ATP6V1G3, DDR2, DRD3, HCK, HCST, IGSF3, IL27RA, MALT1, MEN1, NLRC5, PARK7, PLXNA3, PTN, RAP1B, RASSF2, RBM27, SERPINF1, SREBF2, TPH1, TYMP
Column: ao4c01308_si_001.pdf-15-NFKBIE

Genes (20): ADAM19, ASIC1, CCN4, CGA, CTSG, FGF1, FGF9, HDAC4, KIFC1, MCCC2, NR1H4, NTRK2, PRKAB1, RAG1, RAMP1, TFRC, THOC5, TLR7, TPP1, UHMK1
Column: ao4c01308_si_001.pdf-15-ABL1

Genes (23): ACTN4, ADORA2A, ATP6V1G2, CBX5, COLEC10, DRD1, EDNRA, ELAVL1, ERFE, FGF21, GPC3, HSF1, IL18BP, JAG2, KDM4C, MYC, P2RY2, PCDH7, PDGFA, PIK3CA, SIRT2, SLC25A6, SMAD7
Column: ao4c01308_si_001.pdf-15-CSF3R

Genes (22): CCND3, CDK1, CPN2, DIO3, EEF1A1, FYB1, GDF5, HP1BP3, LEF1, MEF2A, NCAM1, NUCB2, PARP2, PC, ROCK1, S1PR2, SEM1, SLC37A4, SRD5A1, ST3GAL1, TSC22D3, WWP1
Column: ao4c01308_si_001.pdf-16-TGFBR2

Genes (23): ANGPT1, ANP32A, ASPN, CDH11, CDK2, DDX17, DHFR, FGF5, HAS2, HIVEP3, KRT1, KRT3, LTBP1, PLAT, PLIN2, SLC7A7, SQOR, TAB1, TAP2, TEAD1, TRIP10, WNT3A, ZBTB40
Column: ao4c01308_si_001.pdf-16-CSNK2A_1

Genes (23): ADAM9, ATP6V1H, CCN6, CFI, CFLAR, F2R, FOXL1, IDUA, IGFBP2, JUP, KRT12, MAP2K4, NSD2, PIM2, TAC1, TRPM7, TYR, UBE2D1, UBE2D2, WLS, WWOX, WWTR1, XPO1
Column: ao4c01308_si_001.pdf-16-PLK1

Genes (24): AIMP1, AKAP11, ANGPT2, BGN, CD59, CDK4, CLDN14, CLEC4A, CUL1, CYLD, DIO2, GCG, GNAL, HLA-DRB1, KLK3, MPP7, PAX5, PDIA3, QKI, SLC16A2, SMOC1, SRGN, UBE2D3, VWF
Column: ao4c01308_si_001.pdf-16-STK11

Genes (25): ADAM10, CARS1, CHRNA7, CXCL16, CYP1A1, DDIT3, F9, FABP4, FAM3B, FLVCR2, GJC1, HSPA1A, IFI16, IRF4, ITGA2B, KLF5, KNG1, RBX1, RCVRN, SBDS, SMARCB1, SST, TYK2, USP13, ZNF326
Column: ao4c01308_si_001.pdf-16-TSC2

Genes (26): AGTR1, ALCAM, BCL3, BDKRB2, CCDC170, CCNE1, CDK6, CIITA, DLC1, FGFRL1, FGR, IGFBP5, IHH, INPP4B, INSL3, KRT10, KRT2, KRT5, LAT, NOD1, P3H4, PTGS1, SKP1, STOM, SYP, TSLP
Column: ao4c01308_si_001.pdf-16-ACTB

Genes (26): ACKR1, CA8, CELA3B, CHRD, CNTF, DCLK1, DDX3X, DMXL2, FDCSP, FGF14, HDC, HYOU1, ICOS, KL, KRT9, MAPK7, MMP10, NLK, NPNT, P4HB, PEX7, RANBP9, RIOX1, SCD, SEMA7A, SGMS2
Column: ao4c01308_si_001.pdf-16-PGK1

Genes (22): ACTN1, BST1, CNN2, DENND2B, DOCK1, FGF8, GALNT3, LMOD1, LTBP3, MAP3K8, MB, MEF2C, MKI67, REN, RXFP2, SNAI2, SOSTDC1, SOX6, TDG, TFEB, YES1, ZW10
Column: ao4c01308_si_001.pdf-16-PSMB8

Genes (28): DCAF13, DLG1, ERBB3, ERBB4, ERN1, EXT1, FGB, GDNF, GPX1, HSPD1, IGFL3, KARS1, LDHB, LDHD, MED1, MSLN, MSX1, NELL1, NT5E, PIK3C2A, PSCA, SLC9A1, SLIT2, SORBS1, TCF4, TOP2A, TOP3A, UBE2V1
Column: ao4c01308_si_001.pdf-17-MIR124-3

Genes (25): AHI1, AJUBA, ATM, BDKRB1, BRCA1, ETS1, FHIT, GLA, GLP1R, INSR, LIPA, LOX, MAF, MC4R, MLANA, MLKL, MSX2, MYO7A, NR3C1, P2RX4, PACSIN1, SKAP2, SNAP25, TIE1, TYRP1
Column: ao4c01308_si_001.pdf-17-MIR494

Genes (25): ACAN, ACE, ANO5, ATR, BMI1, BMP1, CCNA2, F5, FRK, GNA11, GSK3B, ITGA6, MTNR1A, MYOG, NCF1, NCK1, PALS2, PEX2, POMC, POTEM, PRMT1, SIGMAR1, STAT5B, TJP1, UBE2L3
Column: ao4c01308_si_001.pdf-17-MIRLET7_F2

Genes (27): ARHGEF4, BCL2A1, CALM1, CAV1, CDKN1B, CEBPA, DLG2, EPHB2, FCGR2A, FGF3, FSCN1, IRAK3, ITGB4, ITSN2, JAK1, MYO1C, NPHP1, NR3C2, PDGFB, PLXNC1, PTGIS, RUSC2, SH3YL1, SLC12A3, SLC1A3, UGDH, ZYX
Column: ao4c01308_si_001.pdf-17-MIR4284

Genes (27): CCNC, COL4A3, CTNNBIP1, DCT, DLG3, DNMT1, ENG, GFER, GGPS1, HSPB1, KCNH2, KEAP1, KRT19, LPAR1, MIA2, NCK2, NR1D1, PRKAR1A, RXFP1, SASH1, SELP, SMPD1, SNX30, TGM2, TP63, WDR5, YTHDF2
Column: ao4c01308_si_001.pdf-17-LINC01150

Genes (27): AMPH, ANXA1, CSNK2A2, DNMBP, DVL2, FDFT1, FGG, GADD45B, GBP1, HRH4, IDH1, IL1RAP, ITK, ITPKC, LPAR6, LRRK2, MBL2, PLA2G4A, PTCH1, RP2, SELE, SLC20A1, SNX9, SPATA13, STATH, SYT1, WNT1
Column: ao4c01308_si_001.pdf-17-LINC02244

Genes (24): ARL3, BRD4, CTF1, CTNNA1, DOCK3, EFNB2, GHR, GLI2, GOT1, IL11RA, ITSN1, KDM6B, MECP2, MME, MMP11, RAD51, RNF185, ROR1, SLC14A1, SMURF1, STC1, TERT, UCHL1, WEE1
Column: ao4c01308_si_001.pdf-17-LOC1103_51180

Genes (27): ABI2, CD2AP, CD46, CYBA, GPNMB, HLA-B, HSD11B1, HSPA5, IDH2, IGF2R, KLRB1, LDHC, MMP16, MMP17, MYOD1, NCKIPSD, PFKM, SCARB1, SCARB2, SCIMP, SNCG, SOS1, TIMP3, TNFRSF14, ULK1, WNK1, ZDHHC6
Column: ao4c01308_si_001.pdf-17-RET

Genes (17): ACTN3, ADAM2, AEBP1, ASCC1, CACYBP, CFAP20, DEK, HOXD10, IGFBP4, ITGBL1, MTMR11, NDUFAB1, OVGP1, PHB2, RUNX3, THBS4, TMBIM6
Column: ao4c01308_si_001.pdf-18-ACP3

Genes (15): APBB1IP, CD84, CER1, DACH1, DKK2, GSDMC, HOXD11, LPAR2, P2RX5, P2RX6, PLXNA2, S100G, SF3B4, TRPC7, TSHB
Column: ao4c01308_si_001.pdf-18-CHKA

Genes (15): BIRC7, CLEC11A, CNMD, DPP3, EGFL7, GPX3, MAEA, PDLIM7, POLR2L, PRPF8, SELENOI, SH3GL1, SPAG17, USP4, WTAP
Column: ao4c01308_si_001.pdf-18-CLCN1

Genes (16): ACKR5, ADPRH, CAMP, CPQ, EDA, FOXD3, HHIP, NDUFA13, PRELP, PROCR, RASGRF1, RSPO3, SIX1, TREML1, WASL, ZNF446
Column: ao4c01308_si_001.pdf-18-CSTA

Genes (16): AAAS, CHTOP, CLC, CTSO, EEA1, GTF2B, HOXD13, LCORL, OBI1, OCA2, PTPN4, RAB6A, SELL, SOX4, SRA1, ZBTB38
Column: ao4c01308_si_001.pdf-18-CXADR

Genes (16): ABT1, ALPG, CENPW, DBP, FETUB, HHEX, HSD17B12, IGF2BP3, LTB4R2, NOTUM, PDCD4, SIX2, SKIC2, STING1, STX6, VEGFB
Column: ao4c01308_si_001.pdf-18-CYP21A2

Genes (16): ADAMTS9, ADGRV1, CTSE, DCST2, H3C1, IL17C, KRIT1, MARCO, MAST4, NR2C2, RICTOR, SLC22A9, TEAD4, TTC17, VTI1B, ZBTB7B
Column: ao4c01308_si_001.pdf-18-F2RL1

Genes (11): CHIT1, CTSD, DDR2, MAPK3, PROCR, RBP4, RET, SYK, TEK, TGFB2, XIAP
Column: ao4c01308_si_001.pdf-20-ACE

Genes (10): ADORA2A, BTK, CASP8, CCL5, CCNA2, ESR1, FASLG, IL2, PGR, RAF1
Column: ao4c01308_si_001.pdf-20-AR

Genes (10): CA2, CCND1, CSF1R, CTSB, DDR1, DPP4, MMP1, MMP13, NTRK2, PDGFRB
Column: ao4c01308_si_001.pdf-20-ADAM17

Genes (10): ANXA5, CASP3, CTSL, ESRRA, IGF1, KDR, KIT, PARP1, PDGFRA, RELA
Column: ao4c01308_si_001.pdf-20-EGFR

Genes (10): AKT1, BCL2L1, BMP7, FGFR1, HMGCR, HSP90AA1, MAP2K1, MAPK11, MAPK14, NOS2
Column: ao4c01308_si_001.pdf-20-VEGFA

Genes (10): ABL1, CYP19A1, HMOX1, HRAS, IGF1R, MAPK1, MDM2, MMP7, PLAU, PTK2
Column: ao4c01308_si_001.pdf-20-FAS

Genes (10): CTSK, ESR2, HSD11B1, NOS3, PGF, PIK3CG, SELE, SRC, STAT1, TGFBR2
Column: ao4c01308_si_001.pdf-20-MMP9

Genes (10): CD1A, CDK6, LYN, MAPK8, MET, MIF, MMP2, MMP3, REN, TGFBR1
Column: ao4c01308_si_001.pdf-20-BRAF

Paper: PMC11307286 (part 2 of 2)
